Source: Rummagene, which extracts columns of genes from supplementary tables. Genes are given as human symbols even where the study used another organism, and not in the table's order.

Genes (425): AAK1, ABL1, ABL2, ACVR1, ACVR1B, ACVR1C, ACVR2A, ACVR2B, ADCK1, ADCK2, ADCK5, AKT1, AKT2, AKT3, ALK, ALPK1, ALPK2, AMHR2, ARAF, ATM, ATR, AURKB, AURKC, AXL, BCKDK, BCR, BLK, BMP2K, BMPR1A, BMPR1B, BMPR2, BMX, BRAF, BRSK1, BRSK2, BTK, BUB1, BUB1B, CAMK1, CAMKV, CASK, CDC42BPA, CDC42BPB, CDC42BPG, CDC7, CDK10, CDK12, CDK14, CDK15, CDK16, CDK17, CDK18, CDK19, CDK2, CDK20, CDK3, CDK4, CDK5, CDK6, CDK7, CDK8, CDK9, CDKL1, CDKL2, CDKL3, CDKL4, CDKL5, CHEK1, CHEK2, CILK1, CIT, CLK1, CLK2, CLK3, CLK4, COQ8A, COQ8B, CSF1R, CSK, CSNK1A1, CSNK1A1L, CSNK1D, CSNK1E, CSNK1G1, CSNK1G2, CSNK1G3, CSNK2A3, DAPK1, DAPK2, DAPK3, DCLK1, DCLK2, DCLK3, DDR1, DDR2, DMPK, DSTYK, DYRK1A, DYRK1B, DYRK2, DYRK3, DYRK4, EGFR, EIF2AK1, EIF2AK2, EIF2AK3, EIF2AK4, ERN1, FASTK, FER, FES, FGFR1, FGFR2, FGFR3, FGFR4, FGR, FLT1, FLT3, FLT4, FRK, FYN, GAK, GRK1, GRK2, GRK3, GRK4, GRK5, GRK6, GSK3A, GSK3B, GUCY2C, GUCY2D, GUCY2F, HASPIN, HCK, HIPK1, HIPK2, HIPK3, HIPK4, HSPB8, HUNK, IGF1R, ILK, INSR, INSRR, IRAK1, IRAK2, IRAK3, IRAK4, ITK, JAK1, JAK2, JAK3, KDR, KIT, KSR1, KSR2, LATS1, LATS2, LCK, LIMK1, LIMK2, LMTK1, LMTK2, LMTK3, LRRK1, LRRK2, LTK, LYN, MAK, MAP2K1, MAP2K2, MAP2K3, MAP2K4, MAP2K5, MAP2K6, MAP2K7, MAP3K1, MAP3K10, MAP3K11, MAP3K12, MAP3K13, MAP3K15, MAP3K19, MAP3K2, MAP3K20, MAP3K21, MAP3K3, MAP3K4, MAP3K5, MAP3K6, MAP3K8, MAP3K9, MAP4K1, MAP4K2, MAP4K3, MAP4K4, MAP4K5, MAPK10, MAPK11, MAPK12, MAPK13, MAPK14, MAPK8, MAPK9, MAPKAPK2, MAPKAPK3, MAPKAPK5, MARK1, MARK2, MARK3, MARK4, MAST1, MAST2, MAST3, MAST4, MASTL, MATK, MELK, MERTK, MET, MINK1, MKNK1, MKNK2, MLKL, MOK, MOS, MST1R, MTOR, MUSK, MYLK, MYLK2, MYLK3, MYLK4, MYO3A, MYO3B, NEK1, NEK10, NEK11, NEK2, NEK3, NEK4, NEK5, NEK6, NEK7, NEK8, NEK9, NIM1K, NLK, NPR1, NPR2, NRBP1, NRBP2, NRK, NTRK1, NTRK2, NTRK3, OXSR1, PAK1, PAK2, PAK3, PAK4, PAK5, PAK6, PAN3, PASK, PBK, PDIK1L, PDK1, PDK2, PDPK1, PEAK1, PIK3CA, PIK3CB, PIK3CG, PIK3R4, PIM1, PIM2, PIM3, PINK1, PKMYT1, PKN2, PKN3, PLK1, PLK2, PLK3, PLK4, PLK5, PNCK, PRKAA1, PRKAA2, PRKAB2, PRKACB, PRKACG, PRKAG1, PRKAG2, PRKAG3, PRKCD, PRKCE, PRKCH, PRKCI, PRKCQ, PRKCZ, PRKD1, PRKD2, PRKD3, PRKDC, PRKG1, PRKG2, PRKX, PRP4K, PSKH1, PSKH2, PTK2, PTK2B, PTK6, PTK7, PXK, RAF1, RET, RIOK1, RIOK2, RIOK3, RIPK1, RIPK2, RIPK3, RIPK4, ROCK1, ROR1, ROR2, ROS1, RPS6KA1, RPS6KA2, RPS6KA3, RPS6KA4, RPS6KA5, RPS6KA6, RPS6KB1, RPS6KB2, RPS6KC1, RPS6KL1, RSKR, RYK, SBK1, SCYL1, SCYL2, SCYL3, SGK1, SGK2, SGK3, SIK2, SIK3, SLK, SMG1, SNRK, SPEG, SRC, SRMS, SRPK1, SRPK2, SRPK3, STK10, STK11, STK17A, STK17B, STK24, STK25, STK26, STK3, STK32A, STK32B, STK32C, STK33, STK35, STK36, STK38L, STK39, STK4, STK40, STKLD1, STRADA, STRADB, STYK1, SYK, TAOK1, TAOK2, TAOK3, TBCK, TBK1, TEC, TEK, TESK1, TESK2, TEX14, TIE1, TLK1, TLK2, TNIK, TNK1, TNK2, TNNI3K, TP53RK, TSSK1B, TSSK2, TSSK3, TSSK4, TSSK6, TTBK1, TTBK2, TTK, TTN, TWF1, TXK, TYK2, TYRO3, UHMK1, ULK1, ULK2, ULK3, ULK4, VRK1, VRK2, VRK3, WHR1, ZAP70
Column: mmc2.xlsx-Table_S1_Kinase_classification-Unnamed_1
Caption: more than 500 evolutionarily related proteins (Manning et al., 2002; Wilson et al., 2018) (**Table S1**)  Table S1. A List of All Human Protein Kinases, Related to Figure 1

Genes (316): AAK1, ABL2, ACVR2A, ADCK1, ADCK2, AKT1, AKT2, AKT3, ANKK1, ARAF, AURKA, AURKB, AURKC, AXL, BCKDK, BCR, BLK, BMX, BRAF, BRSK1, BRSK2, BTK, BUB1B, CAMK1, CAMK1D, CAMK2A, CAMK2B, CAMK2D, CAMK2G, CAMK4, CAMKK1, CAMKK2, CAMKV, CASK, CDC7, CDK1, CDK10, CDK11A, CDK13, CDK16, CDK17, CDK18, CDK19, CDK20, CDK4, CDK5, CDK6, CDK7, CDK8, CDK9, CDKL1, CDKL2, CDKL3, CDKL5, CHEK1, CHEK2, CHUK, CILK1, CLK1, CLK2, CLK3, CLK4, COQ8A, COQ8B, CSK, CSNK1A1, CSNK1D, CSNK1E, CSNK1G1, CSNK1G2, CSNK1G3, CSNK2A1, CSNK2A2, DAPK1, DAPK3, DCLK1, DCLK2, DYRK1A, DYRK1B, DYRK2, DYRK3, DYRK4, EEF2K, EIF2AK1, EIF2AK2, ERN2, FASTK, FER, FES, FGR, FLT3, FRK, FYN, GRK2, GRK4, GRK6, GRK7, GSK3B, HASPIN, HCK, HIPK4, HSPB8, IKBKE, ILK, IRAK1, IRAK2, IRAK3, IRAK4, ITK, JAK3, KSR2, LATS2, LCK, LIMK1, LIMK2, LRRK1, LYN, MAK, MAP2K1, MAP2K2, MAP2K3, MAP2K4, MAP2K5, MAP2K6, MAP2K7, MAP3K10, MAP3K13, MAP3K14, MAP3K2, MAP3K21, MAP3K3, MAP3K6, MAP3K7, MAP3K9, MAP4K1, MAP4K3, MAP4K5, MAPK1, MAPK10, MAPK12, MAPK13, MAPK14, MAPK15, MAPK3, MAPK4, MAPK6, MAPK7, MAPK8, MAPK9, MAPKAPK3, MAPKAPK5, MARK2, MARK3, MAST1, MELK, MINK1, MKNK1, MKNK2, MLKL, MOS, MYLK, MYLK2, MYLK4, MYO3B, NEK10, NEK11, NEK3, NEK4, NEK6, NEK7, NEK8, NIM1K, NRBP1, NRBP2, NTRK3, NUAK1, NUAK2, OBSCN, OXSR1, PAK2, PAK4, PAK5, PAK6, PBK, PDIK1L, PDK1, PDK2, PDK3, PDK4, PDPK1, PHKG2, PIK3CB, PIK3R4, PIM1, PIM2, PIM3, PINK1, PKDCC, PKMYT1, PKN2, PKN3, PLK1, PLK2, PLK3, POMK, PRKAA1, PRKAA2, PRKAB2, PRKACA, PRKACB, PRKACG, PRKAG1, PRKAG2, PRKAG3, PRKCA, PRKCB, PRKCD, PRKCE, PRKCG, PRKCZ, PRKD2, PRKD3, PRKG1, PRKX, PSKH1, PSKH2, PTK2, PTK2B, PTK7, PXK, RAF1, RIOK1, RIOK2, RIPK1, RIPK2, RIPK4, RNASEL, ROCK2, RPS6KA1, RPS6KA2, RPS6KA3, RPS6KA4, RPS6KA5, RPS6KA6, RPS6KB1, RPS6KB2, RPS6KL1, SBK2, SCYL1, SCYL2, SCYL3, SGK1, SGK2, SGK3, SIK1, SIK3, SLK, SNRK, SRC, SRMS, SRPK1, SRPK2, SRPK3, STK11, STK16, STK17B, STK24, STK25, STK26, STK3, STK32A, STK32B, STK32C, STK33, STK35, STK36, STK38, STK40, STRADA, STRADB, STYK1, SYK, TAOK2, TAOK3, TBCK, TBK1, TEC, TESK1, TESK2, TEX14, TLK1, TLK2, TNIK, TNK1, TNK2, TNNI3K, TP53RK, TRIB1, TRIB2, TRIB3, TSSK1B, TSSK2, TSSK3, TSSK6, TTK, TWF1, UHMK1, ULK1, ULK3, ULK4, VRK1, VRK3, WEE1, WHR1, WNK3, YES1
Column: mmc10.xlsx-Table_S9_exp_info-Unnamed_1
Caption: line used here and 37 other kinases are expressed only at very low levels (**Table S9**)  Table S9. Information on the Endogenous Expression Levels of the Tested Kinases in the HEK293 Cell Line and the Constructs Used in the Study, Related to Figure 1

Genes (11): CSNK1G1, HASPIN, NEK6, NEK7, NEK9, PIM3, PKMYT1, POMK, RIOK2, SCYL3, WNK3
Column: mmc6.xlsx-Table_S5_cell_shape-Unnamed_1
Caption: than 50 citations preferentially associated with proteins linked to cell shape related GO terms (**Table S5**)  Table S5. Kinases that Entered the Cell Phenotyping Assay, Related to Figure 3

Genes (259): ACACB, ACLY, ACTN4, ADD1, AHCYL1, AHSA1, AIP, AK2, AKAP11, AKAP8L, ALDH2, ALDH3A2, ANXA5, ARHGDIA, ATAD3B, ATP1A1, ATP2A2, ATP5PB, ATP5PO, BAG5, BASP1, BCLAF1, BOP1, BSG, C1orf35, CACYBP, CAD, CALR, CANX, CAPZA1, CAPZB, CBR1, CCT2, CCT3, CCT4, CCT5, CCT6A, CCT7, CCT8, CDC37, CDC42, CDC5L, CEBPZ, CHTOP, CLPB, CNP, CORO1C, COXFA4, CPSF6, CPVL, CSE1L, CSNK2B, CTCF, CTTNBP2NL, DBN1, DCAF7, DDB1, DDOST, DDX18, DDX20, DDX24, DDX27, DDX54, DHX30, DKC1, DNAJA3, DNAJB1, DNAJB6, DNAJC10, DNAJC7, DSG2, DYNC1H1, EBNA1BP2, EIF3L, EIF5A, ESD, EZR, FAR1, FGFR1OP2, FKBP4, FKBP5, FKBP8, FRK, FTSJ3, GCN1, GDI2, GLO1, GLUD1, GNAI2, GNAI3, GNAS, GNB1, GNB2, GNG12, GOT2, GPI, GTF3C1, GTF3C3, GTPBP4, H2AC20, H2AZ1, HACL2, HADHA, HADHB, HAX1, HLA-A, HMGB1, HMGN1, HSP90AA1, HSP90AB1, HSP90B1, HSPB1, INA, IQGAP3, IRS4, ISYNA1, KHSRP, KRI1, KRR1, LARP1, LAS1L, LGALS7, LIMA1, LONP1, LPCAT1, LSM14A, LTV1, LYAR, MAP1B, MDH2, MKI67, MMS19, MOB4, MOV10, MRPL10, MRPL16, MRPL41, MRPS18B, MRPS23, MRPS27, MRPS31, MRPS34, MRTO4, MTHFD1, MTR, MYO1B, MYO1C, NASP, NAT10, NIFK, NOC2L, NOLC1, NOP53, NUP188, NUP210, NUP214, OSBPL8, P4HB, PAICS, PARK7, PCNA, PDCD11, PDIA4, PDIA6, PEBP1, PELP1, PFDN4, PGD, PGK1, PGRMC1, PIH1D1, PNN, POLR2B, POLR2E, POLR3A, POLRMT, PPAN, PPP1R9B, PPP2R1A, PPP5C, PRDX6, PRKDC, PRP4K, PSMD14, PTCD3, PTGES3, PURA, RAB7A, RACK1, RALY, RBM28, RBM34, RPAP3, RPF2, RRP12, RRP15, RRP1B, RRP8, RRS1, SDF2L1, SEC16A, SERPINB3, SERPINH1, SHMT2, SIN3A, SLC25A10, SLMAP, SNRPA, SON, SPTBN1, SQSTM1, SRP9, SRPK1, SRRM2, ST13, STIP1, STRIP1, STRN, STRN3, STRN4, STUB1, SUB1, SUGT1, SURF6, TBCB, TCOF1, TCP1, TGM1, THRAP3, TIMM8A, TIMM8B, TKT, TMEM165, TMOD3, TOP2A, TP53, TPM2, TRABD, TSR1, TUBG1, TXNDC5, UBA1, UBE2M, UBR4, UBR5, USP9X, VBP1, VDAC1, XPO1, XRN2, YME1L1, YWHAB, YWHAE, YWHAG, YWHAH, YWHAQ, YWHAZ, ZC3H18, ZFR
Column: mmc4.xlsx-Table_S3_Sign_co-purified_pairs-Unnamed_2
Caption: five shared kinase baits were indeed part of larger protein complexes or functional modules (**Table S3**)  Table S3. Kinase Interactors that Are Significantly Often Co-purified Together, Related to Figure 2

Genes (244): ACACA, ACLY, ADD1, AHSA1, AIP, AK2, AKAP8L, ALDH2, ALDH3A2, ANXA5, ARHGDIA, ATAD3B, ATP1A1, ATP2A2, ATP5PO, BAG5, BASP1, BCLAF1, BOP1, CACYBP, CAD, CALR, CANX, CAPZA1, CAPZB, CBR1, CCT2, CCT3, CCT4, CCT5, CCT6A, CCT7, CCT8, CDC37, CDC42, CDC5L, CEBPZ, CHTOP, CLPB, CNP, CORO1C, COXFA4, CPSF6, CSNK2A1, CSNK2B, CTTNBP2NL, DBN1, DCAF7, DDB1, DDOST, DDX18, DDX20, DDX24, DDX27, DDX54, DHX30, DKC1, DNAJA3, DNAJB1, DNAJC10, DNAJC7, DSG2, DSP, DYNC1H1, EBNA1BP2, EIF3F, EIF3L, EIF5A, ESD, EZR, FAR1, FGFR1OP2, FKBP4, FKBP5, FKBP8, FRK, FTSJ3, GANAB, GCN1, GDI2, GDPD3, GLG1, GLO1, GLUD1, GNAI3, GNAS, GNB1, GNB2, GNG12, GOT2, GPI, GTF3C1, GTF3C3, GTPBP4, H2AZ1, HACL2, HADHA, HADHB, HAX1, HLA-A, HMGB1, HMGN1, HSP90AA1, HSP90AB1, HSP90B1, HSPB1, IQGAP3, IRS4, KRI1, KRR1, LARP1, LAS1L, LIMA1, LONP1, LPCAT1, LSM14A, LTV1, LYAR, MAP1B, MARCKSL1, MDH2, MKI67, MMS19, MOB4, MOV10, MRPL16, MRPS18B, MRPS23, MRPS31, MRPS5, MRTO4, MTHFD1, MTR, MYO1B, MYO1C, NASP, NAT10, NIFK, NOC2L, NOLC1, NOP53, NUP188, NUP210, NUP214, P4HB, PAICS, PARK7, PCNA, PDCD11, PDIA6, PEBP1, PELP1, PFDN5, PGD, PGK1, PGRMC1, PIH1D1, POLR2B, POLR2E, POLR3A, POLRMT, PPAN, PPP1R9A, PPP2R1B, PPP5C, PRDX6, PRKAR1A, PRKDC, PRPF4, PSMD14, PTCD3, PTGES3, PURA, RAB7A, RACK1, RBM28, RBM34, RCN2, RPAP3, RPF2, RRP12, RRP15, RRP1B, RRP8, RRS1, SDF2L1, SEC13, SEC16A, SERPINB3, SERPINH1, SHMT2, SLC25A10, SLMAP, SNRPC, SOD1, SPAG9, SPTAN1, SPTBN1, SRPK1, SRRM2, ST13, STIP1, STRIP1, STRN, STRN3, STRN4, STUB1, SUB1, SUGT1, SURF6, TBCB, TCOF1, TCP1, TIMM13, TIMM8B, TKT, TMOD3, TOP2A, TP53, TPM1, TRABD, TSR1, TUBG1, TUFM, TXNDC5, UBA1, UBE2M, UBR4, UBR5, USP39, USP9X, VBP1, VDAC1, XPO1, XRN2, YME1L1, YWHAB, YWHAE, YWHAG, YWHAH, YWHAQ, YWHAZ, ZC3H18, ZSWIM8
Column: mmc4.xlsx-Table_S3_Sign_co-purified_pairs-Unnamed_3

Genes (166): ADCK1, AKT1, AKT2, AKT3, ARAF, AURKB, AURKC, AXL, BLK, BMX, BRAF, BRSK2, BTK, BUB1B, CAMKV, CASK, CDK10, CDK11A, CDK16, CDK17, CDK18, CDK20, CDK4, CDK5, CDK6, CDK7, CDK9, CHEK1, CHEK2, CILK1, CLK2, CLK3, CSK, CSNK1A1, CSNK1G2, DAPK1, DAPK3, DCLK2, DYRK1B, DYRK2, DYRK4, EIF2AK1, EIF2AK2, FASTK, FER, FES, FGR, FRK, FYN, GRK2, GRK4, GRK6, HCK, HIPK4, ILK, IRAK2, IRAK3, ITK, KSR2, LCK, LIMK1, LIMK2, LYN, MAP2K2, MAP2K3, MAP2K5, MAP2K6, MAP2K7, MAP3K2, MAP3K6, MAP3K9, MAP4K1, MAP4K5, MAPK8, MAPK9, MAPKAPK3, MAPKAPK5, MARK3, MINK1, MKNK1, MOS, MYLK2, MYLK3, MYO3B, MYT1, NEK11, NEK3, NEK6, NEK7, NEK8, NRBP1, NTRK3, OSR1, PAK2, PAK4, PAK5, PAK6, PBK, PDIK1L, PDK1, PIM1, PIM2, PIM3, PINK1, PKD2, PKN2, PLK1, PLK2, PLK3, POMK, PRKAA1, PRKAA2, PRKACG, PRKG1, PRKX, PSKH1, PSKH2, PTK2, PTK2B, RAF1, RIOK1, RIOK2, RIPK1, RIPK2, RPS6KA1, RPS6KA2, RPS6KA3, RPS6KA4, RPS6KA5, RPS6KA6, RPS6KL1, SCYL3, SGK1, SGK2, SGK3, SNRK, SRC, SRPK1, SRPK2, SRPK3, STK11, STK24, STK25, STK3, STK32A, STK32B, STK32C, STK33, STK40, STYK1, SYK, TBK1, TESK1, TESK2, TLK1, TLK2, TNK1, TNK2, TP53RK, TSSK1B, TSSK2, TSSK3, TSSK6, UHMK1, VRK1, WHR1
Column: mmc5.xlsx-Table_S4_Hsp_binding-Unnamed_1
Caption: percentage of the weak interactors and a minor fraction of the noninteractors (Figure 2E; **Table S4**)  Table S4. Detection of Known HSP90 Chaperone-Kinase Clients in the Kinase Interaction Network, Related to Figure 2

Genes (219): ADCK1, AKT1, AKT2, AKT3, ARAF, AURKA, AURKB, AURKC, AXL, BLK, BMX, BRAF, BRSK2, BTK, BUB1B, CAMK1, CAMK1D, CAMK2A, CAMK2B, CAMK2D, CAMK2G, CAMK4, CAMKK1, CAMKK2, CAMKV, CASK, CDK1, CDK10, CDK11A, CDK16, CDK17, CDK18, CDK19, CDK20, CDK4, CDK5, CDK6, CDK7, CDK9, CHEK1, CHEK2, CILK1, CLK2, CLK3, COQ8B, CSK, CSNK1A1, CSNK1D, CSNK1E, CSNK1G1, CSNK1G2, CSNK2A2, DAPK1, DAPK3, DCLK2, DYRK1B, DYRK2, DYRK4, EEF2K, EIF2AK1, EIF2AK2, FASTK, FER, FES, FGR, FRK, FYN, GRK2, GRK4, GRK6, GRK7, HASPIN, HCK, HIPK4, IKBKE, ILK, IRAK2, IRAK3, ITK, KSR2, LCK, LIMK1, LIMK2, LYN, MAP2K2, MAP2K3, MAP2K5, MAP2K6, MAP2K7, MAP3K14, MAP3K2, MAP3K6, MAP3K9, MAP4K1, MAP4K3, MAP4K5, MAPK1, MAPK12, MAPK13, MAPK14, MAPK15, MAPK3, MAPK4, MAPK7, MAPK8, MAPK9, MAPKAPK3, MAPKAPK5, MARK3, MINK1, MKNK1, MOS, MYLK2, MYLK4, MYO3B, NEK11, NEK3, NEK6, NEK7, NEK8, NRBP1, NRBP2, NTRK3, NUAK2, OXSR1, PAK2, PAK4, PAK5, PAK6, PBK, PDIK1L, PDPK1, PHKG2, PIM1, PIM2, PIM3, PINK1, PKMYT1, PKN2, PLK1, PLK2, PLK3, POMK, PRKAA1, PRKAA2, PRKACA, PRKACB, PRKACG, PRKCA, PRKCB, PRKCE, PRKCG, PRKCZ, PRKD2, PRKG1, PRKX, PSKH1, PSKH2, PTK2, PTK2B, PXK, RAF1, RIOK1, RIOK2, RIPK1, RIPK2, RPS6KA1, RPS6KA2, RPS6KA3, RPS6KA4, RPS6KA5, RPS6KA6, RPS6KB1, RPS6KL1, SCYL3, SGK1, SGK2, SGK3, SIK1, SLK, SNRK, SRC, SRPK1, SRPK2, SRPK3, STK11, STK16, STK24, STK25, STK3, STK32A, STK32B, STK32C, STK33, STK38, STK40, STYK1, SYK, TAOK3, TBK1, TESK1, TESK2, TLK1, TLK2, TNK1, TNK2, TNNI3K, TP53RK, TRIB1, TRIB2, TRIB3, TSSK1B, TSSK2, TSSK3, TSSK6, UHMK1, VRK1, WHR1, YES1
Column: mmc5.xlsx-Table_S4_Hsp_binding-Unnamed_2

Genes (215): ADCK1, AKT1, AKT2, AKT3, ARAF, AURKA, AURKB, AURKC, AXL, BLK, BMX, BRAF, BRSK2, BTK, BUB1B, CAMK1, CAMK1D, CAMK2A, CAMK2B, CAMK2D, CAMK2G, CAMK4, CAMKK1, CAMKK2, CAMKV, CASK, CDK1, CDK10, CDK11A, CDK16, CDK17, CDK18, CDK19, CDK20, CDK4, CDK5, CDK6, CDK7, CDK9, CHEK1, CHEK2, CILK1, CLK2, CLK3, COQ8B, CSK, CSNK1A1, CSNK1D, CSNK1E, CSNK1G1, CSNK1G2, CSNK2A2, DAPK1, DAPK3, DCLK2, DYRK1B, DYRK2, DYRK4, EEF2K, EIF2AK1, EIF2AK2, FASTK, FER, FES, FGR, FRK, FYN, GRK2, GRK4, GRK6, GRK7, HASPIN, HCK, HIPK4, ILK, IRAK2, IRAK3, ITK, KSR2, LCK, LIMK1, LIMK2, MAP2K2, MAP2K3, MAP2K5, MAP2K6, MAP2K7, MAP3K14, MAP3K2, MAP3K6, MAP3K9, MAP4K1, MAP4K3, MAP4K5, MAPK1, MAPK12, MAPK13, MAPK14, MAPK15, MAPK3, MAPK4, MAPK7, MAPK8, MAPK9, MAPKAPK3, MAPKAPK5, MARK3, MINK1, MKNK1, MOS, MYLK2, MYLK4, MYO3B, NEK11, NEK3, NEK6, NEK7, NEK8, NRBP1, NRBP2, NTRK3, NUAK2, OXSR1, PAK2, PAK4, PAK5, PBK, PDIK1L, PDPK1, PHKG2, PIM1, PIM2, PIM3, PINK1, PKMYT1, PKN2, PLK1, PLK2, PLK3, POMK, PRKAA1, PRKAA2, PRKACA, PRKACB, PRKACG, PRKCA, PRKCB, PRKCE, PRKCG, PRKCZ, PRKD2, PRKG1, PRKX, PSKH1, PSKH2, PTK2, PTK2B, PXK, RAF1, RIOK1, RIOK2, RIPK1, RIPK2, RPS6KA1, RPS6KA2, RPS6KA3, RPS6KA4, RPS6KA5, RPS6KA6, RPS6KB1, RPS6KL1, SCYL3, SGK1, SGK2, SGK3, SIK1, SLK, SNRK, SRC, SRPK1, SRPK2, SRPK3, STK11, STK16, STK24, STK25, STK26, STK32A, STK32B, STK32C, STK33, STK38, STK40, STYK1, SYK, TAOK3, TBK1, TESK1, TESK2, TLK1, TLK2, TNK1, TNK2, TNNI3K, TP53RK, TRIB1, TRIB2, TRIB3, TSSK1B, TSSK2, TSSK3, TSSK6, UHMK1, VRK1, YES1
Column: mmc5.xlsx-Table_S4_Hsp_binding-Unnamed_4

Genes (138): AAK1, ADCK2, ARAF, AURKA, AURKB, BCR, BRAF, BRSK1, BUB1B, CAMK2G, CAMK4, CAMKK1, CAMKV, CDK1, CDK13, CDK16, CDK19, CDK7, CDK8, CDK9, CDKL1, CDKL2, CHEK2, CHUK, CLK2, CLK3, COQ8A, CSNK1A1, CSNK1D, CSNK1G2, CSNK2A1, CSNK2A2, DCLK1, DCLK2, DYRK1B, DYRK2, EIF2AK2, ERN2, GRK6, GRK7, HASPIN, HSPB8, ILK, IRAK1, ITK, JAK3, KSR2, LATS2, LIMK2, MAP2K2, MAP2K5, MAP2K6, MAP2K7, MAP3K13, MAP3K14, MAP3K2, MAP3K21, MAP3K7, MAP4K1, MAPK14, MAPK15, MAPK4, MAPK6, MAPKAPK3, MAPKAPK5, MARK2, MARK3, MAST1, MINK1, MKNK1, MKNK2, MYLK, MYLK4, MYO3B, NEK7, NRBP2, NUAK1, NUAK2, PAK4, PAK5, PAK6, PDK4, PIK3CB, PIM3, PKMYT1, PKN3, PLK1, POMK, PRKAA2, PRKACG, PRKAG3, PRKCZ, PRKD2, PRKG1, PSKH1, PSKH2, PTK2, PXK, RAF1, RIPK1, RIPK4, RNASEL, RPS6KA3, RPS6KA5, RPS6KA6, RPS6KL1, SCYL1, SCYL3, SIK1, SIK3, SNRK, SRPK1, SRPK2, SRPK3, STK11, STK16, STK25, STK26, STK32C, STK38, STYK1, SYK, TAOK2, TAOK3, TBCK, TEC, TESK1, TESK2, TLK2, TNIK, TNK1, TP53RK, TRIB1, TRIB3, TSSK6, UHMK1, ULK3, VRK1
Column: mmc9.xlsx-Table_S8_DNA_dmg_neighborhoods-Unnamed_1
Caption: linked to DNA damage repair were SRPK kinases, CK2 kinases, and the DYRK2 kinase (**Table S8**)  Table S8. Analysis of Kinase Interaction Partners with Roles in the DNA Damage Response, Related to Figure 7

Genes (142): AAK1, ACVR2A, ADCK2, ARAF, AURKB, AXL, BCR, BMX, BRAF, BRSK1, CAMK2A, CAMK2B, CAMK2D, CAMK2G, CAMKV, CASK, CDK1, CDK11A, CDK16, CDK18, CDK4, CDK5, CDK6, CDK7, CDKL2, CDKL3, CHUK, CLK1, CLK4, COQ8A, CSNK1E, CSNK1G1, CSNK1G2, CSNK2A1, CSNK2A2, DAPK1, DCLK2, DYRK1B, DYRK3, FASTK, FLT3, GRK4, GSK3B, HASPIN, HCK, HSPB8, ILK, IRAK1, IRAK2, JAK3, KSR2, LCK, LYN, MAK, MAP2K1, MAP2K2, MAP2K3, MAP2K7, MAP3K13, MAP3K14, MAP3K21, MAP3K7, MAPK1, MAPK10, MAPK15, MAPK7, MAPK8, MAST1, MINK1, MKNK1, MKNK2, MYLK, MYLK4, MYO3B, NEK7, NEK8, NRBP2, NTRK3, NUAK1, PAK2, PAK4, PAK5, PAK6, PDK2, PDK3, PDPK1, PHKG2, PIK3CB, PIM1, PIM3, PKMYT1, PKN2, PKN3, PLK1, POMK, PRKAA1, PRKAA2, PRKAB2, PRKACA, PRKACB, PRKAG1, PRKAG2, PRKAG3, PRKCA, PRKCB, PRKCD, PRKCZ, PRKD2, PSKH2, PTK2, PTK2B, PXK, RAF1, RIPK1, RIPK4, ROCK2, RPS6KA2, RPS6KA3, RPS6KA5, RPS6KA6, SIK1, SLK, SRC, SRMS, SRPK1, SRPK2, STK11, STK32C, STK38, STYK1, SYK, TAOK2, TBCK, TBK1, TEX14, TLK2, TNIK, TSSK1B, TSSK2, TWF1, ULK3, YES1
Column: mmc8.xlsx-Table_S7_OMIM-Unnamed_1
Caption: OMIM disease term was strongly overrepresented (adjusted p value < 0.05, Fisher’s exact test; **Table S7**)  Table S7. OMIM and DisGeNET Disease Modules Centered on Protein Kinases, Related to Figure 5

Paper: PMC7427327
